Paper: PMC10729795 (part 3 of 3)
Gene lists read by software from the paper's tables and supplementary files (Rummagene). Names were converted to human gene symbols, whatever the organism studied; row order is not kept.

Column: NIHMS1945785-supplement-MMC2.xlsx-Table_S16-Table_S16_Genes_with_common_variants_rare_variants_and_differentially_expressed_genes_which_were_associated_with_diagnoses_of_BA_in_Orphanet
Caption: loci identified from genome-wide association studies (GWASs) show that exact replication can be challenging (**Table S1**)
Genes (7): RBFOX2 ANTXR1 DDR1 FKBP10 B4GALT2 SNX7 CAP2

Column: NIHMS1945785-supplement-MMC2.xlsx-Table_S16-Unnamed_6
Caption: loci identified from genome-wide association studies (GWASs) show that exact replication can be challenging (**Table S1**)
Genes (29): SH3PXD2B NR2F6 TMEM54 COL16A1 SLC4A3 NR2F2 ENAH PALLD FAT1 CAP2 CDR2L MYO1B PHLDA3 TRNP1 PLEKHG5 EPB41L1 PACSIN3 AGRN TMEM132A COL12A1 FKBP10 SEZ6L2 GPR176 DDR1 LAMB1 TJP1 TPBG ANTXR1 GNG12

Column: NIHMS1945785-supplement-MMC2.xlsx-Table_S16-Unnamed_7
Caption: loci identified from genome-wide association studies (GWASs) show that exact replication can be challenging (**Table S1**)
Genes (18): HCN4 ASXL3 CADPS KCNIP1 CTNND2 CNTN4 PLPPR1 SNAP25 OPCML NOL4 ABCC8 GCK SYT13 ASIC2 STMN2 GABRB3 MAPK4 PTPRT
